Paper: PMC2671583
Source: Rummagene, which extracts columns of genes from supplementary tables. Genes are given as human symbols even where the study used another organism, and not in the table's order.

Column: mv-v15-771.nxml--Family_number
Caption: total with proven germline mutations. Patient clinical features and mutation descriptions are detailed in **Table 2**  Clinical features and mutations description of 17 affected patients with hereditary retinoblastoma and/or retinoma harboring RB1 mutationsF1F2F3F4SF5F6F7F8F9
Genes (7): ATP5PF, F2, F3, F5, F7, F8, F9
